Paper: PMC3905203
Gene lists read by software from the paper's tables and supplementary files (Rummagene). Names were converted to human gene symbols, whatever the organism studied; row order is not kept.

Column: fncel-08-00011.nxml--Unnamed_0
Caption: receptor subunits in the HP-DG of individuals without alcohol dependence is shown in Figure **1**  Fold increase in expression of ionotropic glutamate receptor subunits in alcoholics compared to non-alcoholic individualsGluA2GluA3GluK2GluK3GluK5GluN1GluN2AGluN2CGluN2DGluN3A
Genes (10): GRIA2 GRIA3 GRIK2 GRIK3 GRIK5 GRIN1 GRIN2A GRIN2C GRIN2D GRIN3A
